Paper: PMC11999891
Gene lists read by software from the paper's tables and supplementary files (Rummagene). Names were converted to human gene symbols, whatever the organism studied; row order is not kept.

Column: CAC2-45-465-s001.xlsx-S7-1-Unnamed_2
Genes (101): ADAM10, ADAM15, ADAM17, ADAM9, AGRN, AGTRAP, ALCAM, ANGPTL4, APP, B2M, CALM1, CCN2, CD14, CD55, CD58, CD59, CD99, CDH1, CLEC11A, CLEC2D, COL12A1, COL13A1, COL15A1, COL16A1, COL18A1, COL1A1, COL1A2, COL24A1, COL27A1, COL28A1, COL3A1, COL4A1, COL4A2, COL5A2, COL5A3, COL6A1, COL6A2, COL6A3, COL8A1, COL9A3, COPA, CSPG4, F11R, FAM3C, FBLN1, FBN1, FGF1, FN1, FREM2, GDF11, GPC3, GRN, HAS2, HBEGF, HLA-A, HLA-B, HLA-C, HLA-E, HLA-F, HMGB1, HSPG2, ICAM1, ICAM3, JAM3, L1CAM, LAMA4, LAMA5, LAMB1, LAMB2, LAMB3, LAMC1, LCK, LGALS1, LGALS3BP, LGALS9, LYZ, MDK, MIA, MICA, MIF, MYL9, NAMPT, NECTIN2, NID1, PKM, PLA2G2A, PSEN1, PTN, SPON2, SPP1, SPTAN1, TFF3, TGFB1, THBS2, THBS3, TIMP1, TIMP2, TIMP3, TNC, VEGFA, VIM

Column: CAC2-45-465-s001.xlsx-S7-1-Unnamed_3
Genes (32): ACTR2, ADGRE5, APLP2, CANX, CD2, CD3D, CD3G, CD44, CD6, CD63, CD69, CD74, CD81, CD8A, CD96, CLEC2D, CXCR4, GPNMB, HCST, IL2RG, ITGAL, ITGB1, ITGB2, KLRB1, NUCLEOLIN, PTGER4, PTPRA, PTPRC, RACK1, RPSA, SPN, TNFRSF1B

Column: CAC2-45-465-s001.xlsx-S7-1-Unnamed_4
Genes (100): ADAM10, ADAM15, ADAM17, ADAM9, AGRN, AGTRAP, ALCAM, ANGPTL4, APP, B2M, CALM1, CCN2, CD14, CD55, CD58, CD59, CD99, CDH1, CLEC11A, CLEC2D, COL12A1, COL13A1, COL15A1, COL16A1, COL18A1, COL1A1, COL1A2, COL24A1, COL27A1, COL28A1, COL3A1, COL4A1, COL4A2, COL5A2, COL5A3, COL6A1, COL6A2, COL6A3, COL8A1, COL9A3, COPA, CSPG4, F11R, FAM3C, FBLN1, FBN1, FGF1, FN1, GDF11, GPC3, GRN, HAS2, HBEGF, HLA-A, HLA-B, HLA-C, HLA-E, HLA-F, HMGB1, HSPG2, ICAM1, ICAM3, JAM3, L1CAM, LAMA4, LAMA5, LAMB1, LAMB2, LAMB3, LAMC1, LCK, LGALS1, LGALS3BP, LGALS9, LYZ, MDK, MIA, MICA, MIF, MYL9, NAMPT, NECTIN2, NID1, PKM, PLA2G2A, PSEN1, PTN, SPON2, SPP1, SPTAN1, TFF3, TGFB1, THBS2, THBS3, TIMP1, TIMP2, TIMP3, TNC, VEGFA, VIM

Column: CAC2-45-465-s001.xlsx-S7-1-Unnamed_5
Genes (31): ACTR2, ADGRE5, APLP2, CANX, CD2, CD3D, CD3G, CD44, CD6, CD63, CD69, CD74, CD81, CD8A, CD96, CLEC2D, CXCR4, GPNMB, IL2RG, ITGAL, ITGB1, ITGB2, KLRB1, NUCLEOLIN, PTGER4, PTPRA, PTPRC, RACK1, RPSA, SPN, TNFRSF1B

Column: CAC2-45-465-s001.xlsx-S7-2-Unnamed_2
Genes (146): ADAM10, ADAM12, ADAM15, ADAM17, ADAM23, ADAM9, AGRN, AGTRAP, ALCAM, ANGPT1, ANGPT2, ANGPTL2, ANGPTL4, APOE, APP, ARF6, B2M, BMP7, C1QB, CADM1, CALM1, CCN1, CCN2, CCN4, CD14, CD48, CD55, CD58, CD59, CD70, CD99, CDH1, CLEC11A, CLEC2D, COL11A1, COL11A2, COL12A1, COL15A1, COL16A1, COL18A1, COL1A1, COL1A2, COL20A1, COL22A1, COL24A1, COL27A1, COL3A1, COL4A1, COL4A2, COL5A2, COL6A1, COL6A2, COL7A1, COL8A1, COL9A3, COPA, CSPG4, CXADR, CXCL14, FAM3C, FBLN1, FBN1, FGF1, FGF2, FN1, FRAS1, FREM1, FREM2, GDF11, GDF15, GRN, HAS2, HBEGF, HLA-A, HLA-B, HLA-C, HLA-DPA1, HLA-DPB1, HLA-DQA1, HLA-DQA2, HLA-DQB1, HLA-DQB2, HLA-DRA, HLA-DRB1, HLA-DRB5, HLA-E, HLA-F, HMGB1, HSPG2, ICAM1, ICAM3, JAG1, JAM3, L1CAM, LAMA1, LAMA4, LAMA5, LAMB1, LAMB2, LAMC1, LCK, LGALS1, LGALS3, LGALS3BP, LGALS9, LPL, LRPAP1, LYZ, MDK, MELTF, MIA, MICA, MIF, MYL9, NAMPT, NECTIN1, NECTIN2, NECTIN3, NID1, OMG, PKM, PLA2G2A, PSEN1, PTDSS1, S100A8, S100A9, SEMA7A, SIRPA, SNCA, SPON2, SPP1, SPTAN1, TF, TGFB1, THBS2, TIMP1, TIMP2, TIMP3, TNC, TNFSF13, TNFSF13B, VCAM1, VCAN, VEGFA, VIM, ZG16B

Column: CAC2-45-465-s001.xlsx-S7-2-Unnamed_3; CAC2-45-465-s001.xlsx-S7-2-Unnamed_5
Genes (51): ACTR2, ADGRE5, C1QBP, CANX, CD2, CD247, CD27, CD3D, CD3G, CD44, CD46, CD47, CD6, CD63, CD69, CD74, CD81, CD8A, CD8B, CD96, CLEC2D, CRTAM, CXCR4, HLA-DPB1, IL2RG, ITGA4, ITGAL, ITGB1, ITGB2, JAML, JMJD6, KLRB1, KLRK1, LAG3, LAMP1, LPP, LRP10, NUCLEOLIN, PTGER4, PTPRA, PTPRC, RACK1, RPSA, SMAP1, SORL1, SPN, TFRC, TGFBR2, TIGIT, TNFRSF14, TNFRSF1B

Column: CAC2-45-465-s001.xlsx-S7-2-Unnamed_4
Genes (143): ADAM10, ADAM12, ADAM15, ADAM17, ADAM23, ADAM9, AGRN, AGTRAP, ALCAM, ANGPT1, ANGPT2, ANGPTL2, ANGPTL4, APOE, APP, ARF6, B2M, BMP7, C1QB, CADM1, CALM1, CCN1, CCN2, CCN4, CD14, CD48, CD55, CD58, CD59, CD70, CD99, CDH1, CLEC11A, CLEC2D, COL11A1, COL11A2, COL12A1, COL15A1, COL16A1, COL18A1, COL1A1, COL1A2, COL20A1, COL22A1, COL24A1, COL27A1, COL3A1, COL4A1, COL4A2, COL5A2, COL6A1, COL6A2, COL7A1, COL8A1, COL9A3, COPA, CSPG4, CXADR, CXCL14, FAM3C, FBLN1, FBN1, FGF1, FGF2, FN1, GDF11, GDF15, GRN, HAS2, HBEGF, HLA-A, HLA-B, HLA-C, HLA-DPA1, HLA-DPB1, HLA-DQA1, HLA-DQA2, HLA-DQB1, HLA-DQB2, HLA-DRA, HLA-DRB1, HLA-DRB5, HLA-E, HLA-F, HMGB1, HSPG2, ICAM1, ICAM3, JAG1, JAM3, L1CAM, LAMA1, LAMA4, LAMA5, LAMB1, LAMB2, LAMC1, LCK, LGALS1, LGALS3, LGALS3BP, LGALS9, LPL, LRPAP1, LYZ, MDK, MELTF, MIA, MICA, MIF, MYL9, NAMPT, NECTIN1, NECTIN2, NECTIN3, NID1, OMG, PKM, PLA2G2A, PSEN1, PTDSS1, S100A8, S100A9, SEMA7A, SIRPA, SNCA, SPON2, SPP1, SPTAN1, TF, TGFB1, THBS2, TIMP1, TIMP2, TIMP3, TNC, TNFSF13, TNFSF13B, VCAM1, VCAN, VEGFA, VIM, ZG16B

Column: CAC2-45-465-s001.xlsx-S7-3-Unnamed_2
Genes (162): ADAM10, ADAM12, ADAM15, ADAM17, ADAM9, AGRN, AGTRAP, ALCAM, ANGPT2, APOE, APP, ARF6, B2M, BSG, C1QB, C3, CADM1, CALM1, CCL19, CCL21, CCL5, CCN1, CCN2, CD22, CD48, CD55, CD58, CD59, CD99, CDH1, CGN, CHAD, CLEC11A, CLEC2D, COL11A2, COL15A1, COL16A1, COL18A1, COL1A1, COL1A2, COL22A1, COL27A1, COL2A1, COL3A1, COL4A1, COL4A2, COL5A2, COL5A3, COL6A1, COL6A2, COL6A3, COL8A1, COL9A3, COPA, CSPG4, CXADR, CXCL10, CXCL11, CXCL14, CXCL9, F11R, FADD, FAM3C, FBLN1, FBN1, FGF1, FGF2, FN1, FREM2, FSTL1, GAL, GDF11, GDF15, GNAI2, GRN, GZMA, HAS2, HBEGF, HLA-A, HLA-B, HLA-C, HLA-DPA1, HLA-DPB1, HLA-DQA1, HLA-DQA2, HLA-DQB1, HLA-DQB2, HLA-DRA, HLA-DRB1, HLA-DRB5, HLA-E, HLA-F, HMGB1, HSPG2, ICAM1, ICAM3, IGSF11, JAG1, JAM3, L1CAM, LAMA1, LAMA4, LAMA5, LAMB1, LAMB2, LAMB3, LAMC1, LAMC3, LCK, LGALS1, LGALS3, LGALS3BP, LGALS9, LPL, LRPAP1, LYZ, MDK, MELTF, MIA, MICA, MICB, MIF, MYL9, NAMPT, NCAM1, NECTIN1, NECTIN2, NECTIN3, NID1, PCSK1N, PKM, PLA2G2A, PODXL2, PSEN1, PTDSS1, S100A9, SELPLG, SEMA7A, SIRPA, SNCA, SPON2, SPP1, SPTAN1, SPTBN2, TFF2, TFF3, TGFB1, TGFB2, THBS2, THBS3, TIMP1, TIMP2, TIMP3, TNC, TNFSF13, TNFSF13B, TOR2A, VCAM1, VCAN, VEGFA, VIM, VWF

Column: CAC2-45-465-s001.xlsx-S7-3-Unnamed_3
Genes (70): ACTR2, ADGRE5, APLP2, ATP5F1B, C1QBP, CANX, CCR7, CD2, CD247, CD3D, CD3G, CD44, CD46, CD47, CD6, CD63, CD69, CD74, CD81, CD82, CD8A, CD8B, CD96, CLEC2D, CRTAM, CXCR3, CXCR4, DIP2A, F2R, FAS, GPR171, HCST, HLA-DPA1, HLA-DPB1, IFITM1, IGF2R, IL2RG, ITGA4, ITGAL, ITGB1, ITGB2, JAML, JMJD6, KLRB1, KLRG1, KLRK1, LAG3, LAMP1, LPP, LRP10, NUCLEOLIN, PILRB, PTGER4, PTPRA, PTPRC, RACK1, RPSA, S1PR4, SELL, SLC16A7, SMAP1, SORL1, SPN, TFRC, TGFBR2, TGFBR3, TIGIT, TNFRSF14, TNFRSF1B, VSIR

Column: CAC2-45-465-s001.xlsx-S7-3-Unnamed_4
Genes (161): ADAM10, ADAM12, ADAM15, ADAM17, ADAM9, AGRN, AGTRAP, ALCAM, ANGPT2, APOE, APP, ARF6, B2M, BSG, C1QB, C3, CADM1, CALM1, CCL19, CCL21, CCL5, CCN1, CCN2, CD22, CD48, CD55, CD58, CD59, CD99, CDH1, CGN, CHAD, CLEC11A, CLEC2D, COL11A2, COL15A1, COL16A1, COL18A1, COL1A1, COL1A2, COL22A1, COL27A1, COL2A1, COL3A1, COL4A1, COL4A2, COL5A2, COL5A3, COL6A1, COL6A2, COL6A3, COL8A1, COL9A3, COPA, CSPG4, CXADR, CXCL10, CXCL11, CXCL14, CXCL9, F11R, FADD, FAM3C, FBLN1, FBN1, FGF1, FGF2, FN1, FSTL1, GAL, GDF11, GDF15, GNAI2, GRN, GZMA, HAS2, HBEGF, HLA-A, HLA-B, HLA-C, HLA-DPA1, HLA-DPB1, HLA-DQA1, HLA-DQA2, HLA-DQB1, HLA-DQB2, HLA-DRA, HLA-DRB1, HLA-DRB5, HLA-E, HLA-F, HMGB1, HSPG2, ICAM1, ICAM3, IGSF11, JAG1, JAM3, L1CAM, LAMA1, LAMA4, LAMA5, LAMB1, LAMB2, LAMB3, LAMC1, LAMC3, LCK, LGALS1, LGALS3, LGALS3BP, LGALS9, LPL, LRPAP1, LYZ, MDK, MELTF, MIA, MICA, MICB, MIF, MYL9, NAMPT, NCAM1, NECTIN1, NECTIN2, NECTIN3, NID1, PCSK1N, PKM, PLA2G2A, PODXL2, PSEN1, PTDSS1, S100A9, SELPLG, SEMA7A, SIRPA, SNCA, SPON2, SPP1, SPTAN1, SPTBN2, TFF2, TFF3, TGFB1, TGFB2, THBS2, THBS3, TIMP1, TIMP2, TIMP3, TNC, TNFSF13, TNFSF13B, TOR2A, VCAM1, VCAN, VEGFA, VIM, VWF

Column: CAC2-45-465-s001.xlsx-S7-3-Unnamed_5
Genes (69): ACTR2, ADGRE5, APLP2, ATP5F1B, C1QBP, CANX, CCR7, CD2, CD247, CD3D, CD3G, CD44, CD46, CD47, CD6, CD63, CD69, CD74, CD81, CD82, CD8A, CD8B, CD96, CLEC2D, CRTAM, CXCR3, CXCR4, DIP2A, F2R, FAS, GPR171, HLA-DPA1, HLA-DPB1, IFITM1, IGF2R, IL2RG, ITGA4, ITGAL, ITGB1, ITGB2, JAML, JMJD6, KLRB1, KLRG1, KLRK1, LAG3, LAMP1, LPP, LRP10, NUCLEOLIN, PILRB, PTGER4, PTPRA, PTPRC, RACK1, RPSA, S1PR4, SELL, SLC16A7, SMAP1, SORL1, SPN, TFRC, TGFBR2, TGFBR3, TIGIT, TNFRSF14, TNFRSF1B, VSIR

Column: CAC2-45-465-s001.xlsx-S7-4-Unnamed_2; CAC2-45-465-s001.xlsx-S7-4-Unnamed_4
Genes (122): ADAM10, ADAM12, ADAM15, ADAM17, ADAM23, ADAM9, AGTRAP, ALCAM, ANGPT2, APOE, APP, ARF6, B2M, BAG6, BGN, BST1, CALM1, CCL5, CCN1, CCN2, CD40LG, CD48, CD55, CD58, CD59, CD99, CDH1, CLEC11A, CLEC2D, COL17A1, COL18A1, COL1A1, COL1A2, COL24A1, COL27A1, COL3A1, COL6A1, COL6A2, COL6A3, COL7A1, COPA, CSPG4, CXADR, CXCL14, CXCL2, DEFB1, DSG1, F11R, FADD, FAM3C, FBLN1, FGF2, FN1, GDF11, GNAI2, GRN, HAS2, HBEGF, HLA-A, HLA-B, HLA-C, HLA-E, HLA-F, HMGB1, HRAS, HSPG2, ICAM1, ICAM3, IFNG, IGSF11, IL16, IL6, ITGB2, JAG1, JAM3, LAMA4, LAMA5, LAMB1, LAMB2, LAMC1, LCK, LGALS1, LGALS3BP, LPL, LRPAP1, MDK, MELTF, MIA, MICA, MIF, MYL9, NAMPT, NCAM1, NECTIN1, NECTIN2, NID1, PAM, PKM, PSEN1, PTDSS1, PTN, S100A8, S100A9, SELE, SELPLG, SIRPA, SIRPG, SPON2, SPTAN1, TFF3, TGFB1, TIMP1, TIMP2, TIMP3, TNC, TNF, TNFSF10, TNFSF12, TNFSF9, VCAM1, VCAN, VIM

Column: CAC2-45-465-s001.xlsx-S7-4-Unnamed_3
Genes (68): ACTR2, ADGRE5, APLP2, CANX, CAV1, CCR6, CD2, CD226, CD247, CD3D, CD3G, CD44, CD46, CD47, CD53, CD6, CD63, CD69, CD74, CD81, CD82, CD8A, CD8B, CD9, CD96, CLEC2D, CXCR4, DPP4, DSC3, FAS, GLG1, GPNMB, HCST, HLA-DPA1, ICOS, IFNGR1, IL2RG, IL6ST, ITGA4, ITGAL, ITGB1, ITGB2, ITGB7, JAML, JMJD6, KLRB1, KLRK1, LAMP1, LPP, LRP10, LY96, NCR3, NUCLEOLIN, PTPRA, PTPRC, RACK1, RPSA, SMAP1, SORL1, SPN, TFRC, TGFBR2, TNFRSF14, TNFRSF1B, TNFRSF25, TRADD, TSPAN14, VSIR

Column: CAC2-45-465-s001.xlsx-S7-4-Unnamed_5
Genes (63): ACTR2, ADGRE5, APLP2, CANX, CAV1, CCR6, CD2, CD226, CD247, CD3D, CD3G, CD44, CD46, CD47, CD53, CD6, CD63, CD69, CD74, CD81, CD82, CD8A, CD8B, CD9, CD96, CLEC2D, CXCR4, DPP4, DSC3, FAS, GLG1, GPNMB, HLA-DPA1, ICOS, IL2RG, ITGA4, ITGAL, ITGB1, ITGB2, JAML, JMJD6, KLRB1, KLRK1, LAMP1, LPP, LRP10, LY96, NCR3, NUCLEOLIN, PTPRA, PTPRC, RACK1, RPSA, SMAP1, SORL1, SPN, TFRC, TNFRSF14, TNFRSF1B, TNFRSF25, TRADD, TSPAN14, VSIR

Column: CAC2-45-465-s001.xlsx-S8-1-Unnamed_2
Genes (31): APOE, B2M, CADM1, CD22, CD48, CD58, CD59, CDH1, CXCL10, CXCL9, FN1, GRN, HMGB1, LCK, LGALS1, LGALS9, MIA, MICA, MICB, MIF, MYL9, PKM, PLA2G2A, SNCA, SPON2, SPP1, TFF2, TFF3, TGFB1, TIMP2, TIMP3

Column: CAC2-45-465-s001.xlsx-S8-1-Unnamed_3
Genes (21): CD2, CD3D, CD3G, CD44, CD69, CD74, CD8B, CRTAM, CXCR3, CXCR4, HCST, ITGA4, ITGB1, ITGB2, KLRG1, KLRK1, LAG3, PTGER4, PTPRC, SORL1, TNFRSF1B

Column: CAC2-45-465-s001.xlsx-S8-2-Unnamed_2
Genes (31): APOE, B2M, CADM1, CD22, CD48, CD58, CD59, CDH1, CXCL10, CXCL9, FN1, GRN, HMGB1, LCK, LGALS1, LGALS9, MIA, MICA, MICB, MIF, MYL9, PKM, PLA2G2A, SNCA, SPON2, SPP1, TFF2, TFF3, TGFB1, THBS2, ZG16B

Column: CAC2-45-465-s001.xlsx-S8-2-Unnamed_3
Genes (20): CD2, CD3D, CD3G, CD44, CD47, CD69, CD74, CD8B, CRTAM, CXCR3, CXCR4, ITGA4, ITGB1, KLRG1, KLRK1, LAG3, PTGER4, PTPRC, SORL1, TNFRSF1B

Column: CAC2-45-465-s001.xlsx-S8-3-Unnamed_2
Genes (36): APOE, B2M, CADM1, CD22, CD48, CD58, CD59, CDH1, CLEC2D, CXADR, CXCL10, CXCL14, CXCL9, FN1, GRN, HMGB1, LCK, LGALS1, LGALS9, MIA, MICA, MICB, MIF, MYL9, NECTIN1, PKM, PLA2G2A, PTN, S100A8, S100A9, SNCA, SPON2, TFF2, TFF3, TGFB1, VIM

Column: CAC2-45-465-s001.xlsx-S8-3-Unnamed_3
Genes (25): CD2, CD3D, CD3G, CD44, CD69, CD74, CD8B, CD96, CRTAM, CXCR3, CXCR4, HCST, ITGA4, ITGB1, ITGB2, ITGB7, JAML, KLRB1, KLRG1, KLRK1, LAG3, NUCLEOLIN, PTPRC, SORL1, TNFRSF1B

Column: CAC2-45-465-s001.xlsx-S8-4-Unnamed_2
Genes (22): APOE, B2M, CD59, FN1, GRN, HMGB1, LGALS1, LGALS9, MIA, MICA, MIF, MYL9, PLA2G2A, SNCA, SPON2, SPP1, TFF3, TGFB1, THBS2, TIMP2, TIMP3, ZG16B

Column: CAC2-45-465-s001.xlsx-S8-4-Unnamed_3
Genes (17): CD2, CD3D, CD3G, CD44, CD47, CD69, CD74, CXCR4, HCST, ITGA4, ITGB1, ITGB2, LAG3, PTGER4, PTPRC, SORL1, TNFRSF1B

Column: CAC2-45-465-s001.xlsx-S8-5-Unnamed_2
Genes (30): APOE, B2M, CD48, CD58, CD59, CDH1, CLEC2D, CXADR, CXCL14, FN1, GRN, HMGB1, LGALS1, LGALS9, MIA, MICA, MIF, MYL9, NECTIN1, PLA2G2A, PTN, S100A8, S100A9, SPON2, SPP1, TFF3, TGFB1, TIMP2, TIMP3, VIM

Column: CAC2-45-465-s001.xlsx-S8-5-Unnamed_3
Genes (18): CD2, CD3D, CD44, CD69, CD74, CD96, CXCR4, HCST, ITGB1, ITGB2, ITGB7, JAML, KLRB1, NUCLEOLIN, PTGER4, PTPRC, SORL1, TNFRSF1B

Column: CAC2-45-465-s001.xlsx-S8-6-Unnamed_2
Genes (27): APOE, B2M, CD48, CD58, CD59, CDH1, CLEC2D, CXADR, CXCL14, FN1, HMGB1, LGALS1, MIA, MICA, MYL9, NECTIN1, PLA2G2A, PTN, S100A8, S100A9, SNCA, SPP1, TFF3, TGFB1, THBS2, VIM, ZG16B

Column: CAC2-45-465-s001.xlsx-S8-6-Unnamed_3
Genes (20): CD2, CD3D, CD3G, CD44, CD47, CD69, CD96, CXCR4, HCST, ITGA4, ITGB1, ITGB2, ITGB7, JAML, KLRB1, LAG3, NUCLEOLIN, PTGER4, PTPRC, SORL1
